Paper: PMC4370647
Gene lists read by software from the paper's tables and supplementary files (Rummagene). Names were converted to human gene symbols, whatever the organism studied; row order is not kept.

Column: pone.0120296.s006.xlsx-No_overlap_with_exon-Gene_Hugo_ID
Caption: total of 338 differentially expressed gene regions consisting of 219 potentially novel gene regions (**S2 File**)  List of potentially novel gene regions associated with breast cancer.(XLSX)  Click here for additional data file
Genes (50): ABLIM1 ADAM17 AGR3 AKT3 ANK2 ARID5A C1QTNF3 CEP120 COBLL1 COL3A1 CRIM1 EFEMP1 EIF4EBP2 ELOVL7 EMP1 EPAS1 FN1 FNDC3B FOSL2 GTF2H2 H2AC19 IL1RAPL1 NCAM2 NFATC2 NFE2L2 OCLN PANK3 PELI1 PLEKHG2 PRLR PSMD14 RAB3D RBMS1 RFX2 ROCK2 RTN4 SAMD7 SLC7A14 SNTG2 SORBS1 SORBS2 SPTBN1 TMED7 TMEM87B TPO VAV3 VCAN ZEB2 ZFYVE16 ZNF90
